Paper: PMC11075886
Gene lists read by software from the paper's tables and supplementary files (Rummagene). Names were converted to human gene symbols, whatever the organism studied; row order is not kept.

Column: pgph.0002925.s002.docx-1-S11
Genes (8): RPS19, RPS13, RPS18, RPS17, RPS15, RPS21, RPS20, RPS16
